Paper: PMC11905448
Gene lists read by software from the paper's tables and supplementary files (Rummagene). Names were converted to human gene symbols, whatever the organism studied; row order is not kept.

Column: SC-016-D5SC00451A-s001.pdf-1-DRD3
Genes (7): NOS1, ESR2, GRIA2, GRIK1, ESR1, AHCY, PARP1
